Paper: PMC6121037
Source: Rummagene, which extracts columns of genes from supplementary tables. Genes are given as human symbols even where the study used another organism, and not in the table's order.

Column: Table_2.DOCX-0-Predicted_target
Caption: Supplementary Table **S2**  Click here for additional data file
Genes (13): CES1, PSMB8, APP, BCL2, PTPN1, ALOX12, ALOX15, CA9, PTPN2, ACE, FYN, CYP2C9, ABCC1

Column: Table_2.DOCX-0-Lipids_target
Caption: Supplementary Table **S2**  Click here for additional data file
Genes (16): PLA2G12A, PLA2G1B, PIP5K1C, PIK3C3, PIK3CA, LRAT, PNLIP, PLD2, PLA2G3, PTEN, LIPA, PLA2G4D, PIK3CG, STT3B, PIK3C2A, PIK3CB

Column: Table_2.DOCX-1-Flavonoids_Quercetin_Kaempferol
Caption: Supplementary Table **S2**  Click here for additional data file
Genes (6): ALOX15, CA9, ALOX12, APP, ABCC1, BCL2

Column: Table_2.DOCX-1-Predicted_targets_linked_lipids_targets
Caption: Supplementary Table **S2**  Click here for additional data file
Genes (5): PLD2, PTEN, PLA2G1B, STT3B, PIK3CA

Column: Table_2.DOCX-2-Predicted_targets
Caption: Supplementary Table **S2**  Click here for additional data file
Genes (8): PSMB8, CA2, ACE, APP, PTPN1, BCL2, FYN, CYP2C9

Column: Table_2.DOCX-2-Predicted_targets_linked_lipids_targets
Caption: Supplementary Table **S2**  Click here for additional data file
Genes (9): PIK3C2A, PIP5K1C, PNLIP, PIK3CA, PLA2G1B, PTEN, LIPA, LRAT, PLD2
